Paper: PMC9637984
Source: Rummagene, which extracts columns of genes from supplementary tables. Genes are given as human symbols even where the study used another organism, and not in the table's order.

Column: fphar-13-1043836.nxml--Cytochromes_P450
Caption: of inflammatory cytokines, downregulate the expression of metabolic enzymes, and regulate the metabolic phenotype (**Table 1**)  Repots of drug treatment on the expression of cytochrome P450CYP 2E1CYP2C19CYP1B1CYP3A4CYP2E1CYP3ACYP1A2CYP7A1CYP1/2
Genes (6): CYP1A2 CYP2C19 CYP2E1 CYP3A4 CYP1B1 CYP7A1
